Paper: PMC13789581
Gene lists read by software from the paper's tables and supplementary files (Rummagene). Names were converted to human gene symbols, whatever the organism studied; row order is not kept.

Column: v1.xml-Table_1-Gene
Genes (11): TERT, MDM2, MELK, ITGB4, CSMD1, GPC5, EEF1A2, FHIT, TP73, SHH, DCC

Column: Table2.pdf-0-Region_Name
Genes (12): AKT3, MYCL, MAGI3, MDM4, MYCN, REG4, REL, FHIT, CDKN2C, JUN, TP73, MCL1

Column: Table2.pdf-1-FHIT
Genes (13): PDE4D, E2F3, TERT, KIT, APC, CDKN1A, KDR, MITF, SKP2, DCUN1D1, PDGFRA, PRKCI, PIK3CA

Column: Table2.pdf-2-VEGFA
Genes (14): NSD3, YWHAZ, MET, EGFR, MYB, PRKN, TCIM, MAP3K5, CSMD1, MYC, SHH, FGFR1, CDK6, VEGFA

Column: Table2.pdf-3-MYC
Genes (14): PTEN, TRAF2, CCND2, CCND1, WT1, LTO1, PTPRD, MELK, GAB2, FADD, CDKN2A, MYC, BIRC2, YAP1

Column: Table2.pdf-4-CCND2
Genes (14): HMGA2, IRS2, RB1, KRAS, CCND2, DYRK2, GPC5, BCL2L2, CDK4, NKX2-1, FOXO1, BRCA2, MDM2, NKX2-8

Column: Table2.pdf-5-NKX2-8
Genes (13): GRB2, PAX9, TP53, ERBB2, IGF1R, BRCA1, MAP2K4, ITGB4, RPS6KB1, CCNE1, MAPK7, NF1, DCC

Column: Table2.pdf-6-CCNE1
Genes (10): EEF1A2, NCOA3, AR, CRKL, AURKA, CCNE1, BCL2L1, BBC3, ZNF217, AKT2
